Paper: PMC8254283
Gene lists read by software from the paper's tables and supplementary files (Rummagene). Names were converted to human gene symbols, whatever the organism studied; row order is not kept.

Column: 13072_2021_406_MOESM2_ESM.xlsx-CRAPome_analysis_WT-DOT1L_prox-Mapped_Gene_Symbol
Caption: the functionality of these fusion proteins, constructs were transfected into control and DOT1L knock-out HEK**2**  Additional file 2: Table S1. List of proximal interactors of DOT1L-WT and DOTL1-MUT and CRAPome analysis
Genes (10): DDX21, DOT1L, MLLT1, MLLT10, MLLT6, MRE11, NONO, NUMA1, SIN3B, TPR

Column: 13072_2021_406_MOESM2_ESM.xlsx-CRAPome_analysis_MUT-DOT1L_prox-Mapped_Gene_Symbol
Genes (104): ALDOA, ATF1, ATP5F1B, CCT4, CCT8, CHD4, CKB, CRKL, DDX21, DHX15, DHX9, DKC1, DOT1L, EEF1D, EEF1G, EIF4A3, EZR, FEN1, FLNA, FUBP1, FUS, GAR1, GTF2I, H1-0, H1-10, H2AC12, H2BC26, HNRNPA0, HNRNPA3, HNRNPC, HNRNPD, HNRNPDL, HNRNPH3, HNRNPUL2, HSP90AA1, HSP90AB1, HSPA8, HSPA9, ILF2, ILF3, KHSRP, KPNA2, KPNB1, LMNB1, MATR3, MCM6, MCM7, MIF, MLLT6, MRE11, MSH2, MTA2, MYH9, NONO, NOP2, NOP56, NOP58, NUMA1, NUP205, NUP93, PCNA, PHB1, PHB2, PPIB, PPP1CC, PRPF19, PRPF31, RALY, RAN, RANBP2, RPL10A, RPL22, RPL27, RPL3, RPL4, RPL7, RPS15A, RUVBL1, SCML2, SF3B1, SF3B3, SFPQ, SMARCA5, SNRNP70, SNRPB, SNRPD1, SNRPD3, SRP14, SRSF3, SRSF6, SYNCRIP, TARDBP, TOP2A, TPR, TRIM28, U2AF2, VDAC1, VIM, WDR43, XRCC5, XRCC6, XRN2, YWHAE, ZBTB33
